Gene lists read by software from the paper's tables and supplementary files (Rummagene). Names were converted to human gene symbols, whatever the organism studied; row order is not kept.

Genes (706): KIF16B, FOS, RCE1, NRP2, NDP, PRDM8, CHD5, NOL4, CTSD, DOCK9, NOL3, GPX1, RAD51C, RAP2B, SSTR3, TMBIM6, CSE1L, NACC1, PAWR, INHBB, RPS19, MARCHF1, TMC7, ST6GALNAC2, CACNA1E, MSH2, CHMP2B, BAG1, DLGAP1, BID, SMARCB1, AKR1B10, PLSCR5, FGF2, GCNT2, TP53AIP1, BAG4, PARP1, PPIP5K1, ADRB1, SACK1H, PTTG1, MYO1A, LTBP1, FHIT, SESN1, AKAP6, SNX5, ERBIN, RHOBTB2, NCBP2, CFAP65, CYP4F3, TANK, SLC4A4, TP53I3, CHD2, RBM5, ERRFI1, GATA4, CUEDC2, REPIN1, TJP1, DSEL, SLC68A1, GPC3, BIRC3, TNFAIP8, FGF9, FILIP1, DGKZ, PHF14, TRIM29, PLK3, MIP, SIAH2, DMC1, VCPKMT, TSPAN1, CYP7B1, LDB3, CYP2B6, MRC2, INHA, MAP4, DLX3, NOTCH1, BECN1, NF2, LATS2, LGI1, PRKAG2, GEMIN5, CPNE1, LRP1, SP8, PIM1, RIPK2, GNAI2, TP53INP1, DFFB, PSME2, USP9X, PXK, SLC7A1, MED4, CXXC4, ADAMTS4, KITLG, PLCB3, SRSF6, MRE11, WBP1L, NRG1, BNIP3, RBL2, AIM2, AKT2, PPFIBP1, CASP3, USP34, NIPBL, PIAS2, PITX3, SLC16A13, IL10, USP3, CIZ1, XPC, ETV1, DYRK1B, CA9, ELK3, TFDP2, NF1, OSBP, PRDM11, NDUFS2, SIAH1, FCMR, PAK5, B4GALNT4, PLA2G2F, HS6ST3, GPD2, TP63, PRDM12, IGFBP3, PIDD1, STARD7, SPAG9, ELOA, GML, SLC36A2, RTL3, ING1, CFLAR, RRN3, PTPRM, HOXD10, CNOT4, HOXA2, MSH3, CYP2C8, DMBT1, RAB43, NEDD4L, PLA2G4E, DAXX, DENND2B, HACL2, NTRK1, STAU1, SEMA7A, DAP, BARD1, CELF6, SERPINB5, BCL2A1, CYGB, MDM4, PRDM1, EI24, ADO, PKP3, CDC73, NAV3, S100A2, ZNF654, SCN2A, NCAM2, PRKAG1, ANKRD13B, OPA3, PNPLA6, BAZ2A, PPM1J, MYBL1, MON1A, MYOT, BBC3, SLC1A3, PSTPIP2, FGF11, FOSL1, MSL2, NUDCD1, TLX1, ASIC2, RAD51, TBX2, EYA2, ASTN2, GSN, NYAP2, GNG3, INTS6, DTWD1, SLCO2B1, NEO1, CASP8AP2, USP12, GRIN2A, EIF4E, C1QC, CASP9, ANXA1, IL20, HIP1R, ECI1, EPB41L1, HCAR2, MBNL2, TRAF4, DDIT4, GAD1, DNAJB5, ABL1, SOX4, SREK1, MEIS2, TSC1, DKK3, CNOT11, BICD2, LMNA, MISP, MLLT6, GZMA, DYRK3, DIDO1, CRAMP1, TFAM, NAB1, XRCC2, CITED4, CYP27B1, SERPINE1, DDIT3, SUGCT, SYT13, ABCC5, BNIP3L, SLC25A4, MTCL1, UBP1, ZEB2, SLC4A10, BCL11A, WDR82, PEA15, BIRC7, SMARCA2, WASF2, SLCO3A1, PPL, RARB, BIRC5, MMP28, DMD, PRRX1, CYP4B1, PMS2, FAS, MBNL1, STARD8, DNASE1L2, BMF, NCAPD2, CLN5, VAX1, TSG101, KDM2A, CASP1, HMG20B, RORC, SHROOM3, UBL3, BRCA1, CREBZF, XRCC3, GRIPAP1, ELF4, BIK, CASP2, PML, BCL11B, PLA2G2D, DST, GPR174, LRTM1, TRPM1, HAUS3, PTGR3, EEA1, TACC1, TNFSF4, MDK, FAM219A, PIP4P2, RRM2B, BCL2L10, CDC42EP3, HSD11B1, MGMT, BLVRB, HEBP1, ARRDC4, RNF31, LZTS2, UPK3A, FOXG1, BIRC6, FADD, AIFM1, CTRL, PTPRE, LUC7L3, NXPH1, ESRRG, ORC4, RPS27L, CCP110, ING3, RFTN2, EGFR, HIGD1A, MBD6, PHKG1, GJB4, SLC12A6, TNFRSF10B, ASIC4, EDC4, USP48, SLC25A17, LRRK1, RAD54L, NID2, CRADD, PLEKHA6, NFE2L1, SRRM4, BATF2, NLGN2, AP1G2, DAB2IP, CNR1, DNAJC3, GNAI1, EPB41, NXPH4, GNAQ, BTK, NAPG, BRCA2, WHRN, KCTD5, LATS1, FGF20, ABCD1, HOXA9, MXI1, GSPT1, TMEFF1, TSC22D1, CALD1, DENND2D, FAF1, KBTBD8, CASP5, HNRNPA0, LMTK2, EFHD1, PCNA, PREX2, MICALL2, PDCD1, KPNA1, NFATC3, SNIP1, CR1L, RAI1, PITPNC1, CACNG2, AP4S1, SLC6A9, BSCL2, CYP2C18, DCAF7, ARK2N, GPR39, COL4A1, MEMO1, CTNNA3, MYH1, ZMAT3, ABCA12, GABRR2, SRSF5, PLAGL1, NSD3, ARHGEF6, C10orf95, CACNB2, ACSL5, NUP93, EDN2, OTX2, CCNG2, PHLDA2, IL24, SLITRK1, ENTR1, STRN3, WWP1, ASCL4, MAP3K13, GZMB, DFFA, PERP, STC1, TP53BP1, PDP1, LPP, PTK2, GPC6, ARL14EP, ADD3, PCGF5, BCL2L11, KRT15, CITED1, ENPP2, MECR, PHF8, PTPN22, ACTR3B, BCAM, POFUT4, KCNMA1, TIA1, ERBB4, LIG4, GADD45A, MLH3, PLK2, APAF1, BRAF, PGBD3, NBN, CASP6, TRIM22, HRK, TP73, CLU, ITGAM, E4F1, MSTN, PLCB1, PTPA, TECTA, DLG4, PCDH7, EIF4G2, RAB1B, ERO1B, AEN, TGFA, CPN1, MAF, BCOR, PTPRG, CIDEC, SRPX, SPTBN4, CASP14, GRK6, HOXC4, MED18, PALM, TNFSF10, MSH6, MMADHC, RIN1, BIRC2, BMPR2, TPO, MPZL2, TNFSF12, TACC3, PIK3R2, TSHR, SLC7A9, PTEN, EIF2AK3, BAK1, ANKRD53, CRAT, HIC1, LZTR1, RCOR1, FRMD4A, C6orf62, TSC2, TRADD, MITF, DSCAML1, GADD45B, HOXA11, PPP1R15A, SBF2, DHX30, DLG2, PTH1R, NCK2, KAT2B, LRRTM3, PMAIP1, CLDN18, PA2G4, STK3, TBX21, TLE4, LMNB1, NMU, DGKA, VIM, MAP2K5, MICA, ZHX2, ETFB, SLITRK4, BAG2, TMBIM1, PRODH, STARD4, DNAI1, GCC1, OTX1, NKIRAS2, ANKRD10, NRXN3, DIABLO, SOX5, SYT4, BCL10, MTA2, PPM1D, BAG3, CHRM1, SMOX, CYP1B1, BAX, CHUK, PMS1, CBLC, VDAC1, CDKN1A, HOXB1, NUP54, S100PBP, SH3GLB2, CYP8B1, KDM4C, TBX5, CCNG1, RNF144B, PPP2R3B, CHST12, TRMT112, MCL1, PTPRO, PCCA, MAP1LC3A, COPB1, PGPEP1, APBB2, HMGN3, HIPK1, TDRD3, IL7R, BAD, XRCC1, PPP2R5B, CASP4, PTAFR, ADGRB1, DTNA, PXN, ATP6AP1, HOXB3, SALL4, CDKAL1, EZH2, VHL, ZBTB21, DLX5, BCAS3, NTRK3, DNAJA3, CACNA1A, TP53BP2, PTPN13, DDB2, RBL1, IER5, FGD4, NACC2, MLH1, NR6A1, ADORA2B, ANK1, DNALI1, RARA, TAF5, CAMK2N2, MYL3, DDR1, HMGCS1, ANGPT2, TTN, DLG3, TJP2, SEMA3B, CCDC27, ARHGAP5, SH3BP1, NR4A3, CYP11B1, APC, DRAM1, BCL2, CIDEA, SPATC1, SENP2, PRDX5, TGFB3, RPSA, H3-3A, ANP32D, VAMP4, SEMA6D, TP53, SUMO4, RRAD, RAP1B, ELOC, CNOT8, VDAC2, AHNAK, MMP2, CTNND2, TRERF1, CASP10, BAP1, MYH11, LEMD3, CASP7, ATF3, MLEC, MDM2, EMILIN2, EP300, FLRT1, IER3, RHOBTB1, APOLD1, POLR1G, ZBTB9, POMZP3, QRFP, CDYL, PLA2G15, RB1, ACIN1, NLGN1, DNAJC7, CD68, VAV3, MTHFD1L, SIVA1, OGG1, MCHR1, PPP1R12A, RNF17
Column: 1471-2105-10-215-S2.xls-Sheet1-Unnamed_3
Caption: on their putative transactivation capability predicted by our approach. To do this, we compiled **2**  Additional file 2A prioritized list of 2026 predicted p53 RE acquired from 3 publications with their prediction score from p53MH and our algorithm  Click here for file

Genes (24): TRIM22, HSPA8, SCGB1D2, RRM2B, CASP1, SLC38A2, PLK2, EEF1A1, EOMES, TAP1, PMS2, ARHGEF7, HSP90AB1, MSH2, DSCC1, TP63, SERTAD1, BDKRB2, EDN2, KRT8, SIVA1, TP73, ADARB1, PLK3
Column: 1471-2105-10-215-S7.xls-Sheet1-Unnamed_3; 1471-2105-10-215.nxml--Genes
Caption: non-coding SNPs overlapping with a known validated p53-RE (Table 2; see also Additional files **7**)  Additional file 7A complete list of prioritized SNPs overlapping validated p53 REs with their annotations and predictions through our algorithm  Click here for file

Genes (143): PIDD1, SERTAD1, BCL6, NDRG1, PLK2, DKK1, PHLDA3, VDR, ANLN, RGCC, PDGFC, MLH1, MMP2, EGFR, ABCB1, RRM2B, SLC7A4, PLK3, CX3CL1, DDB2, UBD, BAX, COP1, PRKAB1, CCNK, GML, FANCC, IGFBP3, GADD45A, CTSD, TRPM2, CASP10, ARID3A, ADARB1, TP53INP1, APAF1, VCAN, TPK1, SH2D1A, TNFRSF10B, BID, MET, EDN2, TGFA, TYRP1, ODC1, TAP1, SCD, TP73, COL18A1, SOD2, HSPA8, CASP1, SCN3B, PERP, TNFRSF10D, BIRC5, EPHA2, TP63, PMS2, NOS3, AIFM2, HSP90AB1, BBC3, TSC2, PCNA, FOS, FDXR, RABGGTA, CD82, UBTD1, SERPINE1, PML, TRIM22, EOMES, HGF, RPS27L, DSCC1, PRDM1, BTG2, PMAIP1, SERPINB5, CRYZ, DNMT1, EEF1A1, PLAGL1, DUSP1, ACTA2, CAV1, MDM2, APC, MSH2, ZMAT3, XRCC5, PPM1J, TNFRSF10A, XPC, TRAF4, GDF15, SESN1, CASP6, TP53I3, PYCARD, SCARA3, NLRC4, TRIAP1, BDKRB2, DDR1, SFN, CDC25C, MAD1L1, RB1, HIC1, PTEN, ATF3, FLT1, IER3, BCL2L14, SIVA1, PCBP4, TP53AIP1, DUSP5, CHMP4C, S100A2, HTT, GPX1, DDIT4, CCNG1, SLC38A2, KRT8, SEMA3B, BNIP3L, ARHGEF7, TP53, LGALS3, RNF144B, TNFRSF10C, CDKN1A, STEAP3, SCGB1D2, DSC3, TIGAR, IRF5
Column: 1471-2105-10-215-S1.xls-Sheet1-Genes
Caption: ii previous studies reported a bimodal induction of transactivation capability, especially with spacer length [**1**]  Additional file 1A list of 199 validated p53 RE acquired from 4 publications with their transactivation prediction by our algorithm and binding affinity prediction by Veprintsev algorithm  Click here for file

Genes (22): MTHFD1L, APBB2, KRT15, ASIC2, DOCK9, DLG2, PLK2, TSHR, SLCO2B1, NYAP2, DMD, EGFR, PPM1J, FRMD4A, ATF3, AKAP6, PRKAG2, NRXN3, DDB2, MMP2, GRIN2A, FHIT
Column: 1471-2105-10-215.nxml--Gene
Caption: non-coding SNPs. There were 36 non-coding SNPs overlapping with a known validated p53-RE (Table **2**)  Thirty-six non-coding SNPs overlapping with a validated p53-RESERTAD1TAP1TP73PLK2HSP90AB1BDKRB2DSCC1EEF1A1KRT8ADARB1SCGB1D2TP63EOMESPMS2SIVAPLK3HSPA8ARHGEF7RRM2BTRIM22EDN2CASP1SLC38A2MSH2

Paper: PMC2719629
